Paper: PMC9134077
Source: Rummagene, which extracts columns of genes from supplementary tables. Genes are given as human symbols even where the study used another organism, and not in the table's order.

Column: fpls-13-869870.nxml--Unnamed_1
Caption: ubiquitination sites of Arabidopsis spliceosomal components based on the Plant PTM Viewer database (https://www.psb.ugent.be/webtools/ptm-viewer/index.php) (**Table 1**)  Potential ubiquitination sites in Arabidopsis spliceosomal componentsU1-70KCA150FUSSF3ASF3BU2AFSPF30SPF45SR140LSMCYPHPRP6SNU66SNU23CDC5SPF27AD002HSP73NPW38SKIPSYFISYLPPIL1CCDC12RBM22ACINUSEIFA3Y14UAP56THOCSR
Genes (17): ACIN1 BCAS2 CCDC12 CDC5L CWC15 DDX39B FUS HSPA8 PPIL1 PQBP1 RBM17 RBM22 RBM8A SMNDC1 SNRNP70 TCERG1 U2SURP
